Gene lists read by software from the paper's tables and supplementary files (Rummagene). Names were converted to human gene symbols, whatever the organism studied; row order is not kept.

Genes (6): ANAPC5 CBLB INSR NT5C1A PIK3R3 PTPN11
Column: ACEL-24-e70156.nxml-TABLE_1-Protein_symbol

Genes (9): GNE HPGD KAT2B MRTFA NUDT15 PLK4 SCP2 SUCLG2 TKT
Column: ACEL-24-e70156.nxml-TABLE_2-Protein_symbol

Paper: PMC12419847
